Paper: PMC11882536
Source: Rummagene, which extracts columns of genes from supplementary tables. Genes are given as human symbols even where the study used another organism, and not in the table's order.

Column: Table3.docx-1-Arabidopsis_thaliana_sequences_1
Genes (8): GPX5, GPX1, GPX6, GPX7, GPX2, GPX3, GPX4, GPX8
